Paper: PMC10232593
Gene lists read by software from the paper's tables and supplementary files (Rummagene). Names were converted to human gene symbols, whatever the organism studied; row order is not kept.

Column: 10495_2023_1830_MOESM19_ESM.xlsx-Table_S1-Unnamed_1
Caption: Supplementary file19 (XLSX 4884 KB)
Genes (67): APP DNMT1 RIPK1 MAPK8 CD40 SLC39A7 EGFR IDH1 DIABLO CASP8 RIPK3 HAT1 BNIP3 MYC SIRT2 ATRX BACH2 TNF BCL2 SQSTM1 TRAF2 SPATA2 HSP90AA1 CDKN2A ALK PANX1 TRIM11 GATA3 CFLAR TNFRSF1A IPMK TNFRSF21 ITPK1 PLK1 TNFSF10 HDAC9 FAS TSC1 LEF1 STAT3 TARDBP RNF31 BRAF MAP3K7 IDH2 SIRT3 FADD BCL2L11 KLF9 RIGI AXL SIRT1 FLT3 ZBP1 OTULIN FASLG MYCN HSPA4 MLKL STUB1 MPG TNFRSF1B TLR3 CYLD TERT ID1 USP22

Column: 10495_2023_1830_MOESM19_ESM.xlsx-Table_S7-Unnamed_2
Caption: Supplementary file19 (XLSX 4884 KB)
Genes (16): CLDN3 ABL1 EXO1 FOXF1 CDH5 CD8A CD274 FGFR3 AXL CCNH DNA2 ALKBH2 ACTA2 BLM B2M EFNB3

Column: 10495_2023_1830_MOESM19_ESM.xlsx-Table_S9-Supplementary_Table_9_Differential_gene_expression_of_two_necroptosis_modules_LogFC_1
Caption: Supplementary file19 (XLSX 4884 KB)
Genes (140): TYROBP GGT6 SFRP2 CXCL9 CXCL1 MT1E CYP3A5 CD14 CTHRC1 SLITRK6 VIPR1 DHRS2 SLC16A1 TLE2 SNCG ELF3 SERPINB3 TNFRSF21 UPK2 SLC44A3 DSC2 MAOA SORL1 KLHDC7A UPK3B GPR160 BMP3 GBP5 CASQ1 KRT6B POF1B SLC14A1 FGFBP1 INA BAMBI ACOXL SEMA5A TMEM45B HSD17B2 REEP6 CRH PPP1R14C TGFBI SEMA6A CRTAC1 KRT16 GPR15LG CYP4F8 VSIG2 G0S2 CTSE TRAK1 PI3 RAB15 CGN TMC4 SLPI CYP4B1 IFI27 PSMB9 C1QC SPRR1B TMEM97 FAM3B FCER1G SCUBE2 KRT20 BHMT CAPN5 SPINK1 C1QB ANXA10 MT2A BTBD16 KRT14 GATA3 PADI3 TESC FOXQ1 CYP4F12 SULF2 CYP2J2 EFEMP1 PTHLH C1QA PPP1R3C IFITM1 FOXA1 MSX2 GPX2 S100P UPK1B TBX2 TMEM45A ENTPD3 PSCA S100A8 AGR2 UGT1A6 KRT5 PLA2G2F DSC3 IGF2BP2 UPK1A TBX3 CD109 SCNN1B S100A7 UPK3A SRGN SERPINB4 MT1X MUC20 F3 HMGCS2 BCAS1 FBP1 DSG3 KRT7 MMP12 CXCL10 TMPRSS2 CD163 SYT8 PIK3C2B MSN PPARG VGLL1 RNF128 CXCL11 MMP9 TNC GZMA S100A9 SCNN1G PPFIBP2 EEF1A2 TUBB6 GRHL3 GOLT1A

Column: 10495_2023_1830_MOESM19_ESM.xlsx-Table_S11-Supplementary_Table_11_The_correlation_between_12_prognostic_associated_necroptosis_genes_and_anti-cancer_drugs_in_the_CellMiner_Database; 10495_2023_1830_MOESM19_ESM.xlsx-Table_S12-Unnamed_1; 10495_2023_1830_MOESM19_ESM.xlsx-Table_S12-Unnamed_10; 10495_2023_1830_MOESM19_ESM.xlsx-Table_S12-Unnamed_18
Caption: Supplementary file19 (XLSX 4884 KB)
Genes (12): HAT1 GATA3 PANX1 TNFRSF21 ID1 MYC MLKL EGFR IPMK APP FASLG SLC39A7

Column: 10495_2023_1830_MOESM19_ESM.xlsx-Table_S12-Supplementary_Table_12_1_P-values_for_pairwise_comparisons_between_immune_subtypes_in_pan-cancer
Caption: Supplementary file19 (XLSX 4884 KB)
Genes (5): C3 C6 C5 C2 C4A

Column: 10495_2023_1830_MOESM20_ESM.xlsx-Table_6-Unnamed_0
Caption: Supplementary file20 (XLSX 46 KB)
Genes (14): CD8A TNFRSF21 MYC GAPDH MLKL SLC39A7 ID1 FASLG GATA3 HAT1 APP EGFR IPMK PANX1
